Paper: PMC5794889
Source: Rummagene, which extracts columns of genes from supplementary tables. Genes are given as human symbols even where the study used another organism, and not in the table's order.

Column: 41598_2018_20266_MOESM2_ESM.xlsx-Supplemental_Table_S5-Unnamed_6
Caption: Supplementary Dataset 2
Genes (75): ABCF2 ACLY ACTR2 ADD3 AK4 ASNS ATP2A2 BCAT1 BHLHE40 BTG2 CD9 COPS5 CTH CXCR4 CYB5B CYP51A1 DDIT4 DDX39A EGLN3 ELOVL5 ELOVL6 GAPDH GCLC GLRX GPI GSK3B GTF2H1 HMBS HMGCS1 HSP90B1 HSPA4 HSPA9 HSPD1 IDH1 IFI30 IFRD1 INSIG1 LDHA LDLR LTA4H MCM4 ME1 MLLT11 MTHFD2 MTHFD2L NHERF1 NMT1 NUP205 P4HA1 PGK1 PHGDH PIK3R3 PITPNB PLK1 PLOD2 PNO1 PPA1 PSAT1 PSMB5 PSMC4 PSMC6 PSME3 PSMG1 RPA1 RRP9 SC5D SERPINH1 SLC1A4 SLC37A4 SSR1 SYTL2 TPI1 TUBA4A UNG XBP1

Column: 41598_2018_20266_MOESM3_ESM.xlsx-Supplemental_Table_S6-Unnamed_6
Caption: Supplementary Dataset 3
Genes (114): AACS ABHD3 ACAA2 ACAD8 ACADVL ACAT2 ACLY ACOX1 ACSBG2 ACSL4 ACSL5 ADA ADO ADPGK AGMAT ALAS1 ALPP AOC1 APOA1 APOE ASAH2 ATP6V1F BBOX1 BCAT1 BCO1 BMAL1 C1GALT1 CARM1 CCN2 CD36 CDK8 CEBPA CEBPB CEBPD CEL CKB CKM CKMT1B CLOCK CNDP2 CPT1A CPT1C CTH CYP24A1 CYP26A1 CYP46A1 DDC DGAT1 DGKA DHTKD1 ELOVL6 ETHE1 F2 FAAH2 FABP7 FHL2 FOXA2 G6PC1 GALC GATM GDPD1 GLS2 GLUL GNPDA1 HMGCL HMGCS1 HNF1A HNF4A HPD HSD17B12 HSD17B3 HSD3B7 IDH1 IGFBP1 INS LDHA LDLR LIPG LIPT1 LPIN1 MCAT ME1 ME3 MED29 MFSD2A MID1IP1 MOGAT2 NAALAD2 NCOR2 NFYA NFYB NME1 NMRK2 NT5E ODC1 PDX1 PGD POLR2H PPARD PSMB8 PSMB9 PSMD10 PSMD11 PYCR1 RPL36 RPL37 SCD5 SLC25A20 SLC2A2 SLC3A2 SULT2A1 TIPE3 TTR UCP2

Column: 41598_2018_20266_MOESM4_ESM.xlsx-Supplemental_Table_S11-Unnamed_4
Caption: Supplementary Dataset 4
Genes (102): AACS ACAA2 ACACA ACAD8 ACADVL ACAT2 ACLY ACSBG2 ACSL1 AGXT ALAS1 ALAS2 ALDH2 AMY1B AMY2A AMY2B ANGPTL3 ANGPTL4 BCAT1 CBS CEBPA CPT1B CTH CYP51A1 CYP7A1 DHCR7 DHRS4 DIO1 ELOVL5 ELOVL6 FABP7 FASN FAXDC2 FDPS G6PC1 GATM GCAT GCK GLUL GLYCTK GPX2 HKDC1 HMGCR HMGCS1 HMOX1 HSD11B2 IDH1 IDH2 IGFBP1 ITPKC IYD LDHB LDLR LOC102724560 LPGAT1 LPIN1 ME1 MID1IP1 MSMO1 NME2 NMRK2 NPC2 ODC1 P4HB PANK1 PCK1 PGD PLEKHA6 PNP RPL10A RPL12 RPL13 RPL14 RPL22 RPL26 RPL27 RPL29 RPL3 RPL30 RPL31 RPL34 RPL36 RPL37 RPL6 RPL7 RPLP1 RPS12 RPS26 RPS3A SC5D SCD5 SEPSECS SLC25A20 SLC2A2 SOAT2 SQLE ST3GAL3 TALDO1 TDO2 THRSP TKTL2 UPP2

Column: 41598_2018_20266_MOESM4_ESM.xlsx-Supplemental_Table_S11-Unnamed_5
Caption: Supplementary Dataset 4
Genes (101): AACS ACAA2 ACACA ACAD8 ACADVL ACAT2 ACLY ACSBG2 ACSL1 AGXT ALAS1 ALAS2 ALDH2 AMY1B AMY2A AMY2B ANGPTL3 ANGPTL4 BCAT1 CBS CEBPA CPT1B CTH CYP51A1 CYP7A1 DHCR7 DHRS4 DIO1 ELOVL5 ELOVL6 FABP7 FASN FAXDC2 FDPS G6PC1 GATM GCAT GCK GLUL GLYCTK GPX2 HKDC1 HMGCR HMGCS1 HMOX1 HSD11B2 IDH1 IDH2 IGFBP1 ITPKC IYD LDHB LDLR LPGAT1 LPIN1 ME1 MID1IP1 MSMO1 NME1-NME2 NMRK2 NPC2 ODC1 P4HB PANK1 PCK1 PGD PLEKHA6 PNP RPL10A RPL12 RPL13 RPL14 RPL22 RPL26 RPL27 RPL29 RPL3 RPL30 RPL31 RPL34 RPL36 RPL37 RPL6 RPL7 RPLP1 RPS12 RPS26 RPS3A SC5D SCD5 SEPSECS SLC25A20 SLC2A2 SOAT2 SQLE ST3GAL3 TALDO1 TDO2 THRSP TKTL2 UPP2
